Gene lists read by software from the paper's tables and supplementary files (Rummagene). Names were converted to human gene symbols, whatever the organism studied; row order is not kept.

Genes (41): SLC2A3, TRPV3, F3, TRPV4, ECE2, MYOC, NMD3, GNB3, SHPK, VAMP1, VEPH1, MMAB, EPHB6, P2RX5, CLCN2, GLTP, MVK, ITGAE, GOLIM4, ERAL1, CASP2, EMC6, MYO1H, TRIAP1, UBXN7, AICDA, TCHP, SRSF9, FLOT2, FOXJ2, FAM131A, FAM131B, TRPV2, FAM222A, PTX3, CLCN1, KEL, GIT2, SSH1, FAM222B, TRPV1
Column: Table_2.xlsx-Suppl_Table_S2-Supplementary_Table_S2
Caption: database was used (UCB_Xtro_10.0, GCF_000004195.4). TRPV neighboring gene references and locations are provided in **Supplementary Table S2**  Accession numbers and locations of TRPV and neighboring genes used for each TRPV synteny analyses ( Figures 3 , 4 , 7 , 8 )  Click here for additional data file

Genes (43): CLCN2, VAMP1, ITGAE, MYO1C, TRPV2, MVK, ECE2, MYO1H, FAM222B, VEPH1, TRPV6, KEL, UBXN7, EPHB6, AICDA, GLTP, TRPV5, TCHP, GNB3, FLOT2, FAM131A, TRPV3, EMC6, FAM222A, SERPINI1, GIT2, FOXJ2, NMD3, SRSF9, SHPK, GOLIM4, MMAB, PTX3, TRPV1, ERAL1, TRIAP1, CLCN1, FAM131B, P2RX5, SSH1, CASP2, SLC2A3, TRPV4
Column: Table_2.xlsx-Suppl_Table_S2-Unnamed_3

Paper: PMC9664204
